Paper: PMC8897903
Gene lists read by software from the paper's tables and supplementary files (Rummagene). Names were converted to human gene symbols, whatever the organism studied; row order is not kept.

Column: 13039_2022_Article_586.nxml--Gene
Caption: Here we report the first case of a maternally inherited RC6 r(6)(p**2**)  Genes present in the 6p25.3 deleted region and 6p25.3p25.2 duplicated regionGenes present in the 6p25.3 deleted regionDUSP22IRF4EXOC2HUS1BGenes present in the 6p25.3p25.2 duplicated regionBPHLLINC01600C6orf201ECI2FAM217AFAM50BFOXC1FOXF2FOXQ1GMDSMYLK4NQO2PRPF4BPSMG4PXDC1RIPK1SERPINB1SERPINB6SERPINB9SLC22A23TUBB2ATUBB2BWRNIP1
Genes (25): PSMG4 SERPINB6 SLC22A23 EXOC2 PXDC1 FAM50B MYLK4 BPHL RIPK1 SERPINB1 FOXC1 ECI2 PRP4K TUBB2B SERPINB9 IRF4 DUSP22 HUS1B GMDS WRNIP1 FOXF2 FAM217A FOXQ1 TUBB2A NQO2
